Source: Rummagene, which extracts columns of genes from supplementary tables. Genes are given as human symbols even where the study used another organism, and not in the table's order.

Genes (63): ACVR1C, ARID3B, BCL2L11, BMP7, C10orf71, C2CD4A, C8orf34, CHIC1, CLN6, COL9A1, CSMD3, DKK2, DRGX, DYNLT3, ELF2, ERO1B, ERRFI1, FAM3C, FCRLA, FMN1, GPRC5A, HECTD2, HRH3, HYKK, ITGB8, KANK4, KDM7A, KITLG, LOX, LRRC10B, MAN2A1, MEDAG, MIEF2, MYCN, MYOZ2, NAMPT, NOS1, NT5E, P2RY11, PCDH17, PRDM12, PTPRQ, S100A4, SCN4A, SDC3, SLC19A2, SLC52A2, STATH, STX11, STX16, SYTL2, TCF19, TGIF2, TLR4, TNFAIP3, TSFM, TSLIG3B, TXNIP, UGT3A1, VPS36, ZNF184, ZNF281, ZNF551
Column: jciinsight-11-193221-s062.xlsx-Sheet1-Supplementary_Table_1_RNA-seq_gene_expression_data_for_RD_cells_shown_in_Figure_2C

Genes (96): ATXN3, BAP1, BRCC3, COPS5, CYLD, FBXO7, FBXO8, JOSD1, JOSD2, MPND, MYSM1, OTUB1, OTUB2, OTUD1, OTUD4, OTUD5, OTUD6B, OTUD7A, OTUD7B, PAN2, PARP11, PRPF8, PSMD14, SENP2, STAMBP, STAMBPL1, TNFAIP3, UBL3, UBL4A, UBL5, UBR1, UBTD1, UBTD2, UCHL1, UCHL3, UCHL5, UCK2, UEVLD, UFD1, USP1, USP10, USP11, USP12, USP13, USP14, USP15, USP16, USP17L2, USP18, USP19, USP2, USP20, USP21, USP22, USP24, USP25, USP26, USP27X, USP28, USP29, USP3, USP30, USP31, USP32, USP33, USP34, USP35, USP36, USP37, USP38, USP39, USP4, USP40, USP42, USP43, USP44, USP45, USP46, USP47, USP48, USP49, USP5, USP50, USP51, USP53, USP54, USP6, USP7, USP8, USP9X, USP9Y, USPL1, VCPIP1, YOD1, ZRANB1, ZUP1
Column: jciinsight-11-193221-s063.xlsx-Fig_3B-GFP-P3F1; jciinsight-11-193221-s063.xlsx-Fig_3B-GFP-N-Myc

Paper: PMC12892920
